Paper: PMC6390010
Source: Rummagene, which extracts columns of genes from supplementary tables. Genes are given as human symbols even where the study used another organism, and not in the table's order.

Column: mmr-19-03-1705.nxml--Gene
Caption: in expression, Entrez gene IDs and corrected P-values of those genes were shown in **Table II**  Gene symbols, fold changes in expression, Entrez gene IDs and corrected P-values of studied genesLOXOXTRNEXNCSRP3TPM1ITGA3CDK1TWIST1ANKRD1MICAL2BMP4DKK1COL5A1PRICKLE1GLI2CCNB1STILTTNNDRG4CPECYR61HEG1FZD2TNNC1FHL2MEF2AWHSC1TMEM65SMARCD3NDST1OXCT1PARVAPCNACAMK2DSPARCKIF3ATGFBR1PKP2OSR1
Genes (13): ACTB TTN TGFBR1 SMARCD3 LOX GAPDH PCNA OXTR TPM1 NDST1 HPRT1 BMP4 TNNC1

Column: mmr-19-03-1705.nxml--Nazwa
Genes (39): TTN CPE ANKRD1 LOX FZD2 STIL TNNC1 SMARCD3 OXTR PKP2 MICAL2 TPM1 PRICKLE1 CAMK2D NEXN COL5A1 TGFBR1 KIF3A CDK1 PARVA CCN1 OSR1 CCNB1 GLI2 FHL2 NDRG4 BMP4 DKK1 ITGA3 HEG1 CSRP3 PCNA TWIST1 MEF2A NDST1 TMEM65 NSD2 OXCT1 SPARC
